Paper: PMC11929926
Gene lists read by software from the paper's tables and supplementary files (Rummagene). Names were converted to human gene symbols, whatever the organism studied; row order is not kept.

Column: 41598_2025_92872_MOESM2_ESM.xlsx-S13-Supplementary_Table_13_Genetic_association_between_selected_genes_and_HERPAI_score
Genes (17): CDK6, SCUBE2, GRB7, MMP11, MYBL2, E2F1, CCND1, AURKA, HK2, RPS6KB2, CCNB1, CD68, BAG1, GSTM1, AR, CTSV, ERBB2
